Paper: PMC4416191 (part 5 of 15)
Gene lists read by software from the paper's tables and supplementary files (Rummagene). Names were converted to human gene symbols, whatever the organism studied; row order is not kept.

Column: 1471-2164-16-S4-S1-S5.xlsx-core_pairs_GBM-ceRNA2
Genes (2304): ABCA1, ABCA3, ABCA8, ABCD3, ABCE1, ABCF1, ABHD11, ABHD4, ABI1, ABITRAM, ABL1, ABLIM1, ACACA, ACAD8, ACADM, ACAT1, ACBD3, ACKR3, ACLY, ACO1, ACP2, ACSL1, ACSL3, ACTMAP, ACTN1, ACTR1A, ACTR2, ACVR1, ADA2, ADAM9, ADD1, ADD3, ADGRA3, ADGRB3, ADGRG1, ADGRL3, ADGRL4, ADH5, ADIPOR2, ADNP, ADNP2, ADPGK, ADSS2, AFTPH, AGK, AGL, AGO1, AGPAT1, AGPAT5, AHCYL1, AHR, AK1, AK2, AKAP11, AKAP12, AKTIP, ALCAM, ALDH3A2, ALDH7A1, ALG6, ALG9, ALKBH1, AMD1, AMFR, AMOTL2, AMPD2, ANK2, ANKMY2, ANKRA2, ANKRD10, ANKRD11, ANKRD17, ANKRD27, ANKRD46, ANKRD49, ANKRD6, ANOS1, ANP32E, ANXA4, ANXA6, AOPEP, AP1G1, AP1S2, AP2A2, AP2B1, AP2M1, AP3D1, AP3M2, AP3S2, APBA2, APH1A, APLP2, APMAP, APOLD1, APP, APPBP2, APPL1, APPL2, AQP1, AQP4, ARCN1, AREL1, ARF1, ARF3, ARF6, ARFGAP3, ARFIP2, ARHGAP12, ARHGAP29, ARHGAP5, ARHGEF18, ARHGEF2, ARHGEF3, ARHGEF6, ARHGEF7, ARID1A, ARID5B, ARL1, ARL4A, ARL4C, ARL5A, ARMC1, ARMCX3, ARNT2, ASAH1, ASCC3, ASH2L, ASRGL1, ASTN1, ASXL2, ATF1, ATF3, ATG12, ATG5, ATP10D, ATP1A2, ATP1B2, ATP2A2, ATP2B1, ATP2B4, ATP2C1, ATP6V0E1, ATP6V0E2, ATP6V1A, ATP6V1B2, ATP6V1D, ATP6V1E1, ATP6V1G2, ATP9A, ATRX, ATXN1, ATXN10, ATXN2, AUTS2, AZIN1, B3GAT1, B4GALT5, BABAM2, BACE1, BAG1, BAG5, BAMBI, BAZ1B, BAZ2B, BBS1, BBS10, BBS4, BCAS2, BCHE, BCL10, BCL2L13, BCL6, BCL7B, BCLAF1, BDH2, BECN1, BET1, BEX4, BFAR, BID, BIN1, BLCAP, BLMH, BMAL1, BMERB1, BMI1, BMPR1A, BNIP3, BPGM, BPTF, BRD2, BRD3, BRD4, BSCL2, BSDC1, BTAF1, BTBD1, BTBD3, BUB3, BUD23, BZW1, C11orf58, C11orf68, C1D, C1S, C1orf174, C1orf216, C2CD5, C2orf42, C3AR1, C5orf15, C5orf22, C6orf120, C6orf62, C8orf33, C9orf78, CA12, CA2, CAAP1, CAB39, CACYBP, CADM1, CALCOCO2, CALD1, CALM1, CALM3, CALR, CALU, CAMLG, CAMSAP2, CAND1, CANT1, CANX, CAP2, CAPRIN1, CAPRIN2, CAPZA1, CAPZA2, CAPZB, CARHSP1, CASC3, CASD1, CASK, CASP3, CAST, CAT, CAV1, CAVIN1, CBFB, CBR4, CBX1, CBX3, CBX5, CBX6, CBY1, CCDC28A, CCDC47, CCDC59, CCDC86, CCDC92, CCN1, CCN2, CCNB1, CCNC, CCND2, CCND3, CCNG1, CCNL1, CCT6A, CD151, CD163, CD164, CD2BP2, CD302, CD44, CD46, CD47, CD53, CD59, CD83, CD93, CDC23, CDC25B, CDC42, CDC42BPA, CDC50A, CDH10, CDH11, CDH2, CDIPT, CDK2AP2, CDKN1A, CDKN1B, CDKN2AIP, CDS2, CDV3, CDYL, CEBPG, CELSR2, CENPF, CENPU, CEP170, CEP350, CEP57, CEP68, CEPT1, CERK, CERT1, CES2, CHCHD3, CHCHD7, CHD1, CHD9, CHFR, CHL1, CHMP1B, CHMP2B, CHMP7, CHN1, CHORDC1, CHST10, CHST12, CHST2, CHSY1, CIAO1, CIAPIN1, CIRBP, CISD1, CKAP2, CKAP4, CKS1B, CLASP1, CLASP2, CLCN3, CLDND1, CLEC2B, CLIC4, CLINT1, CLIP2, CLIP3, CLK4, CLN5, CLSTN1, CMTM6, CNDP2, CNIH1, CNOT2, CNOT7, CNOT8, CNP, CNTNAP1, COASY, COBL, COG2, COG5, COIL, COL1A2, COL3A1, COL4A1, COL4A2, COL4A5, COL5A2, COL6A3, COLEC12, COLGALT2, COMMD10, COMMD8, COMMD9, COMT, COPA, COPS2, COPS4, COPS6, COPS7A, COPS8, COPZ1, COQ10B, COQ9, CORO1C, CORO2B, COTL1, COX11, COX7A2L, CP, CPD, CPNE1, CPNE3, CPSF4, CPSF6, CRBN, CREB3L2, CREBL2, CREG1, CRIM1, CRK, CRLF3, CRMP1, CRNKL1, CROT, CRTC3, CRY1, CRYZ, CRYZL1, CS, CSDE1, CSE1L, CSF1R, CSK, CSNK1A1, CSNK1D, CSNK1E, CSNK1G2, CSNK2A1, CSNK2A2, CSRP1, CSTF3, CTBP2, CTCF, CTDSP1, CTDSP2, CTNNA1, CTNNA2, CTNNBIP1, CTNND1, CTNND2, CTR9, CTSA, CTSK, CTSO, CTSS, CUL1, CUL2, CUL3, CUL4A, CUL5, CX3CR1, CXADR, CXCL10, CXCL14, CXCR4, CYB5B, CYB5R1, CYB5R4, CYBC1, CYBRD1, CYFIP2, CYP51A1, CYREN, CYRIB, DAAM1, DAAM2, DAB2, DAG1, DAP, DAP3, DARS1, DAZAP1, DAZAP2, DBF4, DBN1, DBNDD2, DCK, DCLK1, DCN, DCP1A, DCP2, DCPH1, DCTD, DCTN4, DCTN6, DCUN1D1, DDB1, DDHD2, DDIT4, DDOST, DDX17, DDX18, DDX19A, DDX21, DDX23, DDX3X, DDX42, DDX46, DDX47, DEGS1, DEK, DELE1, DENND2B, DENND4B, DENR, DEPP1, DERA, DERL1, DERL2, DEXI, DFFA, DHCR24, DHFR, DHRS3, DHX15, DHX40, DIMT1, DKC1, DKK3, DLAT, DLD, DLG5, DLST, DMTF1, DMXL1, DMXL2, DNAAF5, DNAJA2, DNAJA3, DNAJB1, DNAJB14, DNAJB6, DNAJB9, DNAJC15, DNM1L, DNPEP, DOCK4, DOK5, DPF2, DPM2, DPP3, DPP6, DPP8, DPY19L1, DPY19L4, DPYD, DPYSL3, DR1, DSE, DTNA, DTX4, DUSP1, DUSP14, DUSP22, DUSP6, DUT, DVL3, DYNC1LI1, DYNLT3, E2F3, E2F6, EBAG9, ECHDC1, ECHDC2, ECM2, EDNRB, EEIG1, EFCAB14, EFEMP1, EFHC1, EFHD1, EFHD2, EFNA1, EFNB2, EFS, EGFR, EGR1, EHBP1, EHD4, EI24, EID1, EIF1AX, EIF2AK1, EIF2AK3, EIF2S1, EIF2S2, EIF3A, EIF3B, EIF3J, EIF4B, EIF4E, EIF4EBP2, EIF4G3, EIF4H, EIF5, EIF5B, EIPR1, ELAVL1, ELF1, ELMO1, ELMO2, ELOA, ELOB, ELOC, ELOVL1, EMC1, EMC8, EMP1, ENAH, ENC1, ENDOD1, ENO2, ENTPD6, ENTR1, ENY2, EP300, EPAS1, EPB41L2, EPCIP, EPHA4, EPM2AIP1, EPS15, EPS8, ERBIN, ERCC8, ERGIC2, ERLIN2, ERP29, ESF1, ETF1, ETFRF1, ETV5, EVI2A, EXOC1, EXT2, EXTL2, EZH2, F13A1, F2R, F3, F8, F8A1, FADD, FADS1, FADS2, FAM107A, FAM111A, FAM120A, FAM131A, FAM222B, FAM32A, FAM53C, FAM89B, FAM8A1, FARP1, FBXL12, FBXL5, FBXL7, FBXO21, FBXO28, FBXO3, FBXO34, FBXO9, FBXW11, FBXW2, FCGR2A, FCGRT, FCHSD2, FDFT1, FDX1, FEM1C, FEN1, FEZ2, FHL1, FILIP1L, FIP1L1, FJX1, FKBP1A, FLNC, FLOT1, FMR1, FN1, FN3KRP, FNBP1, FNBP1L, FNBP4, FNDC3A, FNDC3B, FNDC4, FOS, FOXG1, FOXO1, FRYL, FSCN1, FSTL1, FTO, FUBP3, FUCA1, FUS, FUT8, FXR1, FZD3, FZD7, G3BP1, G3BP2, GAB2, GABBR1, GADD45A, GAL3ST4, GALNS, GALNT1, GALNT7, GANAB, GAP43, GAPVD1, GARRE1, GATAD1, GATAD2A, GATM, GBE1, GBP1, GBP2, GCA, GCC2, GCLC, GCLM, GCSH, GDI1, GDI2, GEM, GET1, GFAP, GFPT2, GGA1, GGNBP2, GGPS1, GHITM, GID8, GIMAP4, GINS1, GIPC1, GLB1, GLDC, GLG1, GLIPR1, GLRX, GLRX5, GLUD1, GMFB, GNA12, GNAI2, GNAI3, GNB1, GNG12, GNG4, GNPDA1, GNS, GOLGA4, GOLGA8A, GOLGB1, GOLM1, GOLPH3, GOLPH3L, GOLT1B, GORASP1, GORASP2, GOSR1, GOT1, GOT2, GPATCH8, GPBP1L1, GPD1L, GPI, GPKOW, GPNMB, GPR137B, GPR19, GPR37, GPRASP1, GPRC5B, GPSM2, GPX3, GPX7, GRAMD2B, GRB10, GRB2, GRIA2, GRPEL1, GRSF1, GSDME, GSK3B, GSPT1, GSPT2, GSTA4, GSTM3, GTF2A2, GTF2B, GTF2E1, GTF2E2, GTF2H1, GTF2H5, GTF2I, GTF3C1, GTF3C2, GYG1, GYS1, H1-0, H2AZ2, H2BC21, HABP4, HACD2, HACD3, HADH, HADHA, HARS1, HARS2, HCCS, HCLS1, HDAC1, HDAC2, HDAC9, HDDC2, HDGF, HDGFL3, HDHD5, HDLBP, HEATR1, HEBP1, HECA, HECTD3, HEG1, HELZ, HERC2, HEXA, HGSNAT, HK1, HLA-DPB1, HLTF, HMBOX1, HMGB2, HMGB3, HMGCL, HMGCR, HMGN4, HMOX1, HNRNPA0, HNRNPC, HNRNPDL, HOMER1, HPRT1, HPS5, HRH1, HS1BP3, HS2ST1, HSD17B11, HSDL2, HSPA2, HSPA9, HSPB8, HSPBAP1, HSPH1, HYOU1, IBTK, ICE1, ICE2, ICMT, ID1, ID2, ID4, IDH1, IDH3A, IER2, IER5, IFI44L, IFIT5, IFNGR2, IFRD1, IFT57, IFT81, IFT88, IGF2BP2, IGF2R, IGFBP3, IGFBP4, IGFBP5, IGSF3, IL10RB, IL13RA1, ILF3, IMMT, IMP3, IMPA1, ING3, INHBB, INPP5A, INPP5F, INSIG1, INSIG2, INSM1, IPO9, IQGAP1, IRAK1, IRF9, IRS2, ISCA1, ISOC1, ITFG1, ITGA5, ITGA6, ITGB1BP1, ITM2A, ITM2C, ITPKB, ITPRID2, IVNS1ABP, JADE1, JAG1, JAK1, JAM3, JMJD1C, JOSD1, JPT1, JTB, JUN, JUNB, JUND, KANSL2, KBTBD11, KBTBD2, KCMF1, KCNJ16, KCNJ2, KCTD12, KCTD3, KCTD5, KDELR1, KDELR2, KEAP1, KHDC4, KHDRBS3, KHSRP, KIAA0232, KIDINS220, KIF13B, KIF1A, KIF1B, KIF2A, KIF3B, KIF5B, KIF5C, KIFBP, KLC1, KLF10, KLF2, KLF6, KLHDC3, KLHL2, KLHL21, KLHL23, KLHL9, KMT5B, KPNA1, KPNA2, KPNA3, KPNB1, KRAS, KRCC1, KRR1, KRT10, KYAT3, LAGE3, LAMC1, LAMP1, LAMP2, LANCL1, LANCL2, LAPTM5, LARP1, LARS1, LASP1, LBR, LDOC1, LEMD3, LEPROT, LEPROTL1, LETMD1, LHFPL2, LHFPL6, LIMA1, LIMCH1, LIMS1, LITAF, LMAN2L, LMO2, LMO3, LMO4, LPL, LRIG1, LRP1, LRP4, LRPAP1, LRPPRC, LRRC17, LRRC40, LRRC59, LRRC8D, LRRFIP1, LRRN3, LRRTM2, LSAMP, LSG1, LSM1, LSM12, LSM14A, LSM5, LTBP1, LUC7L, LUC7L2, LYN, LYPLA1, LYRM1, LYRM2, LYRM4, LYZ, LZTFL1, M6PR, MACF1, MACIR, MACROH2A1, MAD2L1, MAEA, MAFB, MAFF, MAGEF1, MAGI2, MAML1, MAN1C1, MAN2A1, MAN2B2, MANSC1, MAP1LC3B, MAP2, MAP2K1, MAP3K15, MAP3K4, MAP4, MAP4K3, MAP4K4, MAP7D1, MAPK1, MAPK10, MAPK6, MAPRE1, MAPT, MARCHF2, MARCHF3, MARCHF6, MARCHF7, MARCKS, MARF1, MARK3, MARK4, MAT2A, MAT2B, MATN2, MBD1, MBD3, MBD4, MBNL1, MBP, MCAM, MCFD2, MCL1, MCM3, MCM6, MCTS1, MCUR1, ME2, MEA1, MED1, MED13, MED17, MED21, MED23, MED27, MED28, MED4, MEGF9, MEIS1, MEIS2, MEMO1, MEN1, MEPCE, METAP1, METAP2, MEX3C, MFHAS1, MFN2, MFSD1, MGAT1, MGLL, MGP, MGRN1, MID1, MID1IP1, MIEF1, MINPP1, MIS12, MKNK1, MKNK2, MKRN1, MKRN2, MLC1, MMD, MMP2, MMUT, MNT, MOAP1, MOB4, MOCS2, MORC3, MOSPD1, MOXD1, MPC1, MPC2, MPDU1, MPDZ, MPHOSPH6, MPP1, MRC2, MREG, MRFAP1L1, MRM2, MRPL11, MRPL15, MRPL17, MRPL19, MRPL22, MRPL24, MRPL28, MRPL34, MRPL35, MRPL42, MRPL49, MRPL57, MRPL9, MRPS10, MRPS11, MRPS14, MRPS16, MRPS18A, MRPS18B, MRPS2, MRPS27, MRPS35, MRPS7, MRTFB, MRTO4, MS4A4A, MS4A6A, MSMO1, MSN, MSRA, MSRB1, MSRB2, MSX1, MTCH2, MTCP1, MTDH, MTERF1, MTHFD2, MTMR1, MTMR2, MTMR4, MTMR6, MTMR9, MTREX, MTUS1, MX1, MXI1, MXRA5, MXRA8, MYC, MYCBP2, MYD88, MYH10, MYLK, MYO10, MYO1B, MYO6, NAP1L1, NAP1L3, NAP1L4, NAPA, NASP, NAT10, NAV2, NBN, NBR1, NCALD, NCAN, NCBP2, NCK2, NCOA1, NCOA6, NCOR1, NDE1, NDEL1, NDN, NDP, NDRG1, NDRG2, NDRG3, NDRG4, NDUFA10, NDUFA5, NDUFA9, NDUFC2, NECAP1, NECAP2, NEDD8, NEDD9, NEK4, NELL2, NETO2, NEU1, NFASC, NFE2L1, NFIB, NFIC, NFIL3, NGDN, NGLY1, NIBAN1, NID1, NINJ1, NIPSNAP1, NIPSNAP2, NISCH, NKAPD1, NKRF, NKTR, NKX2-2, NLGN1, NLGN4X, NME3, NME4, NME7, NOC3L, NOL8, NONO, NOTCH1, NOTCH2, NOVA1, NPC1, NPEPPS, NPLOC4, NPTN, NPTX2, NR2E1, NR2F2, NR3C1, NRAS, NRCAM, NREP, NRIP1, NRN1, NSF, NSFL1C, NSMAF, NSUN5, NT5C2, NT5E, NTRK2, NUAK1, NUCB1, NUDT11, NUDT3, NUDT4, NUP133, NUP153, NUP42, NUP43, NUP54, NUSAP1, NXN, NXT2, OAZ2, ODR4, OGA, OGDH, OGFOD1, OLFML3, OMG, OPA1, OPTN, ORMDL2, OS9, OSBP, OSBPL11, OSBPL1A, OSBPL8, OSBPL9, OSER1, OSTM1, OTUB1, OXCT1, OXR1, OXSR1, P4HA1, P4HB, PA2G4, PABPN1, PACSIN2, PADI2, PAF1, PAFAH1B1, PAICS, PAIP1, PAK2, PALLD, PANK2, PAPOLA, PAQR3, PAQR4, PARN, PARP1, PARVA, PAX6, PBK, PBRM1, PBX3, PCDH17, PCDH9, PCLAF, PCM1, PCMT1, PCNP, PCYOX1, PCYOX1L, PDCD10, PDCD6, PDCD6IP, PDE4B, PDE6D, PDE8A, PDE8B, PDGFA, PDGFC, PDGFRA, PDHA1, PDHX, PDIA6, PDPN, PDXDC1, PDXK, PDZD2, PEF1, PEG10, PELI1, PELO, PEMT, PEPD, PER1, PEX11B, PEX12, PEX19, PEX3, PFDN1, PFKFB3, PFKM, PFKP, PGK1, PGRMC1, PGRMC2, PHB1, PHC1, PHC2, PHF1, PHF11, PHF2, PHF20, PHF21A, PHIP, PHKB, PHLDA1, PID1, PIGK, PIK3R1, PIN4, PINK1, PIP5K1C, PIPOX, PITPNA, PITPNB, PITPNC1, PJA1, PJA2, PKD2, PKIA, PKN2, PLAT, PLEKHA5, PLEKHB1, PLEKHB2, PLEKHF2, PLLP, PLOD1, PLOD2, PLP1, PLPBP, PLPP1, PLPP3, PLPPR4, PLS3, PLSCR1, PLSCR3, PLSCR4, PMM1, PMPCB, PNMA1, PNMA2, PNN, PNO1, PNPO, PNRC1, PNRC2, PODXL, POGK, POGZ, POLA1, POLD3, POLDIP2, POLE3, POLI, POLR2E, POLR2F, POLR2H, POLR2J, POLR2K, POLR3B, POLR3K, POMGNT1, POP4, POSTN, POT1, POU3F2, PPA2, PPCS, PPIC, PPID, PPIF, PPM1D, PPM1G, PPME1, PPP1CB, PPP1R10, PPP1R11, PPP1R12A, PPP1R3C, PPP2CA, PPP2CB, PPP2R1A, PPP2R2A, PPP2R5C, PPP2R5E, PPP3CA, PPP3CB, PPP4R1, PPP6C, PRAF2, PRC1, PRDX3, PREB, PRELID3B, PREPL, PRKACB, PRKAG1, PRKAR1A, PRKAR2B, PRKD1, PRKDC, PRKRA, PRKRIP1, PRMT3, PRNP, PROM1, PROS1, PRPF19, PRPF4, PRPF40A, PRPS1, PRPS2, PRPSAP1, PRPSAP2, PRR13, PRRC1, PRSS23, PRUNE2, PSAT1, PSD3, PSEN1, PSIP1, PSMA5, PSMD10, PSMD13, PSMD3, PSMD5, PSMD7, PSMD8, PSMD9, PSME3, PSMF1, PSRC1, PTBP1, PTCD3, PTDSS1, PTK2, PTP4A1, PTPA, PTPN11, PTPN13, PTPN4, PTPRE, PTPRF, PTPRK, PTPRM, PTX3, PUM1, PUM2, PUS7, PXDC1, PXDN, PYGB, PYROXD1, QDPR, QKI, R3HDM2, R3HDM4, RAB11A, RAB14, RAB1A, RAB1B, RAB20, RAB21, RAB22A, RAB2A, RAB3GAP1, RAB3GAP2, RAB40B, RAB4A, RAB5A, RAB5B, RAB5C, RAB7A, RAB8A, RAB9A, RABGAP1, RABGEF1, RACGAP1, RAD1, RAD21, RAD23B, RAE1, RAF1, RAI14, RALA, RALB, RALBP1, RALGDS, RALY, RAMP1, RANBP2, RANBP6, RANBP9, RAP1A, RAP1GDS1, RAP2A, RAP2B, RAP2C, RASA1, RASSF2, RB1CC1, RBBP4, RBBP6, RBBP8, RBL2, RBM12, RBM15B, RBM22, RBM23, RBM25, RBM26, RBM3, RBM34, RBM5, RBM7, RBM8A, RBMS1, RBX1, RCAN1, RCAN2, RCBTB1, RCBTB2, RCHY1, RCN1, RCN2, RDH11, RDX, REEP1, REEP5, REPIN1, RER1, RETREG2, RETREG3, RETSAT, REV1, REV3L, RFC2, RFK, RFTN1, RFX5, RGL1, RGL2, RGPD5, RGS1, RGS19, RGS2, RGS5, RHEB, RHOBTB3, RHOC, RHOG, RHOQ, RHOT1, RIC8A, RIDA, RIN2, RIOK3, RIOX2, RIT1, RLF, RLIG1, RMDN1, RMI1, RNASEH1, RND3, RNF10, RNF103, RNF11, RNF111, RNF13, RNF138, RNF139, RNF14, RNF24, RNF34, RNF38, RNF4, RNF40, RNF44, RNF7, RNH1, RNPS1, RO60, ROBO1, ROCK1, RPA1, RPA2, RPL28, RPN1, RPP30, RPS6KA2, RPS6KC1, RRAGA, RRAGD, RRM2, RRS1, RSAD1, RSBN1, RSL1D1, RSRC1, RSRC2, RSU1, RTCA, RTCB, RTN1, RUBCN, RUFY1, RUFY3, RUSC1, RWDD2B, RYBP, S100PBP, SACM1L, SACS, SAE1, SALL1, SALL2, SAP130, SAP18, SAP30BP, SAR1A, SAR1B, SART1, SART3, SASH1, SATB1, SATB2, SCAMP1, SCARB2, SCCPDH, SCD, SCG3, SCG5, SCIN, SCN3A, SCNM1, SCP2, SCRN1, SDC2, SDC3, SDC4, SDHC, SDHD, SEC14L1, SEC16A, SEC22B, SEC23A, SEC23B, SEC24A, SEC24B, SEC24C, SEC61A1, SEC63, SEH1L, SELENOT, SEMA5A, SEPHS1, SEPHS2, SEPTIN10, SEPTIN11, SEPTIN8, SEPTIN9, SERBP1, SERINC3, SERP1, SERPINA1, SERPINE1, SERPINH1, SERTAD2, SESN1, SETD1B, SETD3, SETD5, SETX, SF1, SF3A1, SF3A3, SF3B1, SFPQ, SFXN1, SGCB, SGSM2, SGTA, SH2B3, SH3BGR, SH3BGRL, SH3BP4, SH3BP5, SH3GL1, SH3GLB1, SH3YL1, SHC1, SHMT2, SHOC2, SHQ1, SHROOM2, SHTN1, SIAH1, SIDT2, SINHCAF, SIRT2, SLA, SLBP, SLC11A2, SLC12A7, SLC16A1, SLC1A2, SLC1A4, SLC20A1, SLC22A17, SLC24A3, SLC25A12, SLC25A13, SLC25A32, SLC25A36, SLC25A38, SLC25A4, SLC25A44, SLC25A46, SLC26A2, SLC2A1, SLC2A10, SLC30A9, SLC31A1, SLC31A2, SLC35A5, SLC35D2, SLC35E3, SLC38A1, SLC39A1, SLC39A14, SLC39A6, SLC41A3, SLC4A4, SLC6A1, SLC7A5, SLC9A6, SLTM, SMAD1, SMAD2, SMAD4, SMARCA4, SMARCA5, SMARCC2, SMARCE1, SMC4, SMC5, SMC6, SMIM7, SMNDC1, SMPD4, SMS, SMURF2, SMYD2, SNAP25, SNAP29, SNCAIP, SNN, SNRK, SNRPB2, SNRPD1, SNRPD3, SNRPE, SNU13, SNW1, SNX10, SNX11, SNX19, SNX2, SNX27, SNX4, SNX5, SNX6, SNX7, SOBP, SOCS2, SOD2, SON, SORD, SORL1, SOX11, SOX2, SOX4, SOX9, SP3, SPAG9, SPART, SPECC1L, SPEN, SPG11, SPG21, SPG7, SPIN1, SPOCK1, SPOP, SPRY1, SPRY2, SPRY4, SPTLC1, SPTSSA, SQSTM1, SRP19, SRP72, SRPK2, SRPRA, SRPRB, SRPX, SRR, SS18L1, SS18L2, SSBP2, SSPN, SSR1, SSR3, SSRP1, ST13, STAG1, STAG2, STAM, STAMBP, STAT1, STAT3, STAU1, STEAP3, STK17A, STK24, STK25, STK38L, STK39, STMN1, STOM, STON1, STX12, STX18, STX4, STXBP1, STXBP3, SUCLG2, SUCO, SUMO1, SUMO3, SUMO4, SUPT16H, SUPT4H1, SUPT7L, SUSD6, SUZ12, SV2A, SWAP70, SYF2, SYNCRIP, SYNE2, SYNGR2, SYNJ2BP, SYPL1, SYT11, TAF11, TAF2, TAF7, TAGLN, TAGLN2, TANK, TAOK3, TAP1, TAPBP, TARDBP, TASOR, TASOR2, TATDN2, TAX1BP1, TBC1D15, TBC1D9B, TBCC, TBK1, TBL2, TBPL1, TCAF1, TCERG1, TCF4, TCFL5, TCIM, TCTA, TCTN3, TDG, TENM4, TENT5A, TERF1, TERF2, TEX2, TEX261, TFB2M, TFE3, TFG, TFRC, TGFB1I1, TGFBI, TGIF1, TGOLN2, THAP11, THAP12, THBS2, THOC2, THTPA, THUMPD1, THY1, TIA1, TIGAR, TIMCC, TIMM10, TIMM13, TIMM17A, TIMM23, TIMP2, TIMP3, TIPARP, TIPRL, TJP1, TJP2, TLCD3A, TM4SF1, TM9SF3, TMBIM1, TMBIM4, TMCO1, TMED2, TMED3, TMED5, TMED7, TMED9, TMEM100, TMEM106B, TMEM109, TMEM123, TMEM127, TMEM131, TMEM135, TMEM14A, TMEM165, TMEM168, TMEM176A, TMEM184B, TMEM230, TMEM248, TMEM255A, TMEM33, TMEM41B, TMEM43, TMEM47, TMEM50A, TMEM50B, TMEM70, TMEM87A, TMEM97, TMEM9B, TMOD1, TMT1A, TNFAIP6, TNFRSF1A, TNFRSF21, TNIK, TNIP1, TNIP2, TNKS2, TNPO1, TNPO3, TNS3, TOB1, TOB2, TOMM20, TOMM70, TOP1, TOP2A, TOPBP1, TOPORS, TOR1A, TOR1AIP1, TOR1B, TP53BP2, TPCN1, TPD52, TPD52L2, TPGS2, TPM4, TPP1, TPP2, TPR, TPST1, TPST2, TPX2, TRAK2, TRAM1, TRIAP1, TRIB1, TRIB2, TRIM13, TRIM2, TRIM22, TRIM24, TRIM27, TRIM33, TRIM37, TRIM44, TRIM8, TRIM9, TRIOBP, TRPS1, TSC1, TSC22D3, TSEN34, TSFM, TSLIG3A, TSN, TSNAX, TSPAN12, TSPAN13, TSPAN14, TSPAN31, TSPAN6, TSPAN7, TSPYL1, TSPYL4, TSR2, TTC13, TTC19, TTC3, TTC4, TUBB2B, TUBB6, TUFM, TULP3, TUT7, TWF1, TXLNA, TXN2, TXNDC15, TXNDC5, TXNIP, TXNL4A, TXNRD1, UBAC1, UBAP1, UBAP2, UBE2A, UBE2B, UBE2D2, UBE2D3, UBE2E3, UBE2G1, UBE2H, UBE2L3, UBE2L6, UBE2N, UBE2Q1, UBE2V2, UBE2W, UBE2Z, UBE3A, UBE3C, UBE4A, UBL3, UBN1, UBP1, UBR4, UBR5, UFD1, UFL1, UFM1, UGDH, UNC119B, UNC13B, UNG, UPF3A, UPF3B, UQCC1, UQCRB, URI1, URM1, USF2, USO1, USP10, USP13, USP14, USP16, USP22, USP25, USP3, USP33, USP34, USP4, USP47, USP7, USP8, USP9X, UTP11, UTP14C, UXS1, VAMP3, VAPA, VAPB, VAT1, VCAM1, VCAN, VCP, VDAC1, VDAC3, VEGFA, VEZF1, VGLL4, VPS13C, VPS26A, VPS37B, VPS37C, VPS45, VPS4A, VPS4B, VPS52, WAC, WARS1, WASF1, WASF3, WASHC4, WASHC5, WBP11, WBP1L, WBP2, WDR1, WDR19, WDR26, WDR3, WDR41, WDR45B, WDR47, WDR7, WDR73, WDR82, WEE1, WFS1, WIPF2, WIPI1, WIPI2, WNK1, WNT5A, WSB1, WSB2, WSCD1, WTAP, WWC3, XBP1, XKR8, XPC, XPO1, XPO6, XPOT, XRCC5, YARS1, YEATS2, YES1, YIPF5, YIPF6, YKT6, YLPM1, YME1L1, YPEL5, YRDC, YTHDC1, YTHDF1, YTHDF2, YTHDF3, YWHAE, YWHAH, YY1, ZBTB11, ZBTB20, ZBTB35, ZBTB38, ZBTB5, ZC3H11A, ZC3H14, ZC3H7A, ZC3HAV1, ZCCHC10, ZCCHC8, ZDHHC14, ZDHHC6, ZDHHC7, ZEB1, ZFAND3, ZFAND5, ZFP36, ZFP36L1, ZFR, ZFYVE16, ZFYVE21, ZHX2, ZIC1, ZKSCAN1, ZMAT3, ZMIZ1, ZMPSTE24, ZMYM3, ZMYM4, ZMYND11, ZMYND8, ZNF106, ZNF12, ZNF140, ZNF146, ZNF148, ZNF189, ZNF195, ZNF207, ZNF22, ZNF226, ZNF26, ZNF263, ZNF266, ZNF274, ZNF292, ZNF302, ZNF331, ZNF395, ZNF410, ZNF43, ZNF532, ZNF544, ZNF562, ZNF580, ZNF587, ZNF606, ZNF611, ZNF665, ZNF706, ZNF83, ZNF91, ZSCAN18, ZWINT, ZZZ3
